Paper: PMC5560431
Source: Rummagene, which extracts columns of genes from supplementary tables. Genes are given as human symbols even where the study used another organism, and not in the table's order.

Column: v1.xml-Table_1-Ligand
Genes (6): MICA MICB RAET1E RAET1G ULBP1 ULBP3
